Source: Rummagene, which extracts columns of genes from supplementary tables. Genes are given as human symbols even where the study used another organism, and not in the table's order.

Genes (8): F2 F10 F3 F9 F8 ATP5PF F5 F7
Column: 978-3-030-53956-6_Chapter_8.nxml--Fun
Caption: Results of BBO, BBO-EP and MTBBO are statistically shown in Table **1**  Experimental Results of BBO, BBO-EP and MTBBO on CEC2014 BenchmarkF1MeanMedianSTDF2F3F4F5F6F7F8F9F10Number of best Mean

Paper: PMC7354824
